Paper: PMC11342514
Source: Rummagene, which extracts columns of genes from supplementary tables. Genes are given as human symbols even where the study used another organism, and not in the table's order.

Column: 13068_2024_2562_MOESM1_ESM.docx-0-System_Name_1; 13068_2024_2562_MOESM1_ESM.docx-0-Standard_Name
Genes (14): NHP2 UTP18 RSL24D1 PWP2 UTP15 EMG1 RCL1 SNU13 IMP3 LSG1 IMP4 RBM28 GAR1 UTP6
